Paper: PMC5028860
Source: Rummagene, which extracts columns of genes from supplementary tables. Genes are given as human symbols even where the study used another organism, and not in the table's order.

Column: BMRI2016-6068437.nxml--Ligand_name
Caption: of choosing the natural compounds is to further formulate and translate them into nutraceuticals, **Table 1**  Ligand name and structureC1C2C3C4C5C6C7C8
Genes (6): C4A C2 C3 C7 C5 C6
